Paper: PMC8348869 (part 1 of 3)
Source: Rummagene, which extracts columns of genes from supplementary tables. Genes are given as human symbols even where the study used another organism, and not in the table's order.

Column: 12920_2021_1036_MOESM8_ESM.xlsx-TF-mRNA_pairs-AATF
Caption: and human 9396 TF-mRNA interaction pairs were gathered from TRRUST v2 database (Additional file **8**)  Additional file 8: Table S7. The miRNA-lncRNA, miRNA-mRNA and TF-mRNA pairs from starBase v2.0 database and TRRUST v2 database
Genes (788): AATF, ABL1, AHR, AIP, AIRE, ANKRD1, APBB1, APC, APEX1, AR, ARID1A, ARID1B, ARID3A, ARNT, ARX, ASCL1, ASH1L, ASXL1, ATF1, ATF2, ATF3, ATF4, ATF5, ATF6, ATF7, ATM, ATOH1, ATRX, BACH1, BACH2, BARD1, BARX2, BATF, BCL11A, BCL3, BCL6, BDP1, BHLHE41, BIN1, BMAL1, BMAL2, BMI1, BPTF, BRCA1, BRCA2, BRD7, BRIP1, BRPF1, BTAF1, BTF3, BTG2, CBFA2T3, CBFB, CBX7, CBX8, CDC5L, CDCA7L, CDX1, CDX2, CEBPA, CEBPB, CEBPD, CEBPE, CEBPG, CEBPZ, CHD4, CHD8, CIITA, CITED2, CLOCK, CNBP, CNOT7, CNOT8, COP1, COPS5, CRABP2, CREB1, CREB3, CREB3L1, CREB3L4, CREB5, CREBBP, CREG1, CREM, CRTC1, CRX, CTBP1, CTCF, CTCFL, CTNNB1, CTNNBIP1, CUX1, DACH1, DAXX, DBP, DDB1, DDB2, DDIT3, DDX5, DEAF1, DEDD, DEK, DENND4A, DLX3, DLX4, DLX5, DMAP1, DNMT1, DNMT3A, DNMT3L, DR1, DRAP1, DUX4, E2F1, E2F2, E2F3, E2F4, E2F5, E2F6, E2F7, E2F8, E4F1, EAF1, EAPP, EBF1, EBF3, ECD, EED, EGF, EGR1, EGR2, EGR3, EHF, EHMT2, EIF2AK2, ELF1, ELF2, ELF3, ELF4, ELK1, ELK3, ELK4, ELL, EN1, ENO1, EOMES, EP300, EPAS1, ERCC2, ERF, ERG, ESR1, ESR2, ESRRA, ESRRB, ESRRG, ETS1, ETS2, ETV1, ETV3, ETV4, ETV5, ETV6, ETV7, EVX1, EWSR1, EZH2, FHL2, FIGLA, FLI1, FOS, FOSB, FOSL1, FOSL2, FOXA1, FOXA2, FOXA3, FOXC1, FOXC2, FOXD3, FOXE1, FOXF1, FOXF2, FOXG1, FOXH1, FOXI1, FOXJ1, FOXK2, FOXL1, FOXL2, FOXM1, FOXN1, FOXN4, FOXO1, FOXO3, FOXO4, FOXP1, FOXP2, FOXP3, FOXQ1, FUBP1, FUBP3, FUS, GABPA, GABPB1, GABPB2, GATA1, GATA2, GATA3, GATA4, GATA5, GATA6, GBX2, GCM1, GCM2, GFI1, GFI1B, GLI1, GLI2, GLI3, GLIS3, GRHL1, GSC, GTF2A1, GTF2B, GTF2F1, GTF2I, GTF3A, GZF1, HAND2, HAX1, HBP1, HCFC1, HDAC1, HDAC10, HDAC11, HDAC2, HDAC3, HDAC4, HDAC5, HDAC7, HDAC9, HDGF, HES1, HES6, HEXIM1, HEY1, HEY2, HEYL, HHEX, HIC1, HIF1A, HIF3A, HINFP, HIPK2, HIRA, HIVEP2, HLF, HLTF, HLX, HMG20B, HMGA1, HMGA2, HMGB2, HMGN1, HNF1A, HNF1B, HNF4A, HNF4G, HNRNPD, HNRNPR, HOPX, HOXA1, HOXA10, HOXA11, HOXA4, HOXA5, HOXA7, HOXA9, HOXB1, HOXB13, HOXB4, HOXB7, HOXC10, HOXC11, HOXC13, HOXC6, HOXC8, HOXC9, HOXD1, HOXD13, HOXD3, HOXD9, HR, HSF1, HSF2, HSF4, HTATIP2, ID1, ID2, ID3, ID4, IFI16, IKBKB, IKZF1, ILF2, ILF3, ING1, ING2, ING4, IRF1, IRF2, IRF3, IRF4, IRF5, IRF6, IRF7, IRF8, IRF9, ISL1, JARID2, JDP2, JUN, JUNB, JUND, KAT2B, KAT5, KAT6A, KCNIP3, KDM2A, KDM4B, KDM4C, KHDRBS1, KHSRP, KLF1, KLF10, KLF11, KLF12, KLF13, KLF14, KLF15, KLF16, KLF2, KLF3, KLF4, KLF5, KLF6, KLF7, KLF8, KLF9, KMT2C, L3MBTL1, LCOR, LDB1, LEF1, LHX2, LHX3, LHX4, LIMD1, LIN28A, LMO2, LMO3, LMO4, LMX1B, LRRFIP1, LYL1, MAF, MAFA, MAFB, MAFF, MAFG, MAFK, MAL, MAML1, MAX, MAZ, MBD1, MBD2, MCM2, MCM5, MDM2, MDM4, MECP2, MED1, MED15, MED23, MEF2A, MEF2B, MEF2C, MEF2D, MEIS1, MEIS2, MEN1, MITF, MLLT10, MLLT3, MLX, MLXIPL, MRTFA, MSC, MSX1, MSX2, MTA1, MTA2, MTA3, MTF1, MXD1, MXD4, MXI1, MYB, MYBBP1A, MYBL1, MYBL2, MYC, MYCN, MYF6, MYOCD, MYOD1, MYOG, MZF1, NAB1, NAB2, NANOG, NCOA1, NCOA2, NCOA3, NCOA4, NCOA6, NCOR1, NCOR2, NELFB, NELFCD, NEUROD1, NEUROG3, NF1, NFAT5, NFATC1, NFATC2, NFATC3, NFE2, NFE2L1, NFE2L2, NFIA, NFIB, NFIC, NFIL3, NFIX, NFKB1, NFKB2, NFKBIA, NFKBIB, NFKBIZ, NFRKB, NFYA, NFYB, NFYC, NHLH2, NKX2-1, NKX2-2, NKX2-3, NKX2-5, NKX3-1, NONO, NOTCH3, NPAS2, NPAS3, NPM1, NR0B1, NR0B2, NR1D1, NR1H2, NR1H3, NR1H4, NR1I2, NR1I3, NR2C2, NR2E3, NR2F1, NR2F2, NR2F6, NR3C1, NR3C2, NR4A1, NR4A2, NR4A3, NR5A1, NR5A2, NRF1, NRIP1, NRL, NSD2, NUPR1, OLIG2, ONECUT1, ONECUT2, OTX1, OTX2, PA2G4, PARP1, PAWR, PAX1, PAX2, PAX3, PAX4, PAX5, PAX6, PAX8, PBX1, PBX2, PCBD1, PCGF2, PDCD11, PDX1, PER1, PER2, PGR, PHB2, PHF10, PHF8, PHOX2A, PHOX2B, PIAS1, PIAS2, PIAS3, PIAS4, PIR, PITX1, PITX2, PITX3, PKNOX1, PLAG1, PLAGL1, PLAGL2, PML, POLR1A, POLR1H, POU1F1, POU2AF1, POU2F1, POU2F2, POU2F3, POU3F1, POU3F2, POU3F4, POU4F1, POU4F2, POU5F1, PPARA, PPARD, PPARG, PPARGC1A, PRDM1, PRDM14, PRDM2, PREB, PROX1, PTF1A, PTMA, PTTG1, PURA, RAD51, RARA, RARB, RARG, RB1, RB1CC1, RBBP7, RBL1, RBL2, RBMX, RBPJ, REL, RELA, RELB, REST, RFX1, RFX2, RFX3, RFX5, RFXANK, RFXAP, RNF14, RORA, RORC, RREB1, RUNX1, RUNX1T1, RUNX2, RUNX3, RUVBL1, RXRA, SALL3, SALL4, SATB1, SATB2, SCAND1, SCD5, SEC14L2, SERTAD1, SETBP1, SF1, SFPQ, SHOX, SHOX2, SIM2, SIN3A, SIRT1, SIRT2, SIRT3, SIX1, SKI, SKIL, SLA2, SLC2A4RG, SMAD1, SMAD2, SMAD3, SMAD4, SMAD7, SMARCA1, SMARCA4, SMARCB1, SMG6, SMURF2, SNAI1, SNAI2, SND1, SNIP1, SNW1, SOX10, SOX11, SOX17, SOX2, SOX4, SOX5, SOX6, SOX9, SP1, SP100, SP2, SP3, SP4, SP7, SPDEF, SPEN, SPI1, SPIB, SPIC, SRCAP, SREBF1, SREBF2, SRF, SRSF1, SRY, SSB, SSX2, STAT1, STAT2, STAT3, STAT4, STAT5A, STAT5B, STAT6, SUGP1, SUPT3H, SUZ12, TAF1, TAF4, TAF5, TAL1, TBC1D22A, TBL1X, TBP, TBPL1, TBR1, TBX2, TBX20, TBX21, TBX3, TBX5, TCF12, TCF19, TCF3, TCF4, TCF7, TCF7L2, TCFL5, TEAD1, TEAD4, TEF, TFAP2A, TFAP2B, TFAP2C, TFAP4, TFCP2, TFCP2L1, TFDP1, TFDP3, TFEB, TFPT, TGIF1, THRA, THRB, TIAL1, TLE3, TLE5, TLX1, TNFAIP3, TOB1, TOP2B, TP53, TP53BP1, TP63, TP73, TRAF6, TRERF1, TRIB3, TRIM16, TRIM22, TRIM25, TRIM28, TRIP6, TRPS1, TRRAP, TSC22D1, TSC22D3, TSG101, TTF2, TWIST1, TWIST2, UBP1, UBTF, UHRF1, UPF1, UPF2, URI1, USF1, USF2, UTF1, VDR, VEZF1, VHL, WDR5, WT1, WWP1, WWTR1, XBP1, XPC, XRCC5, XRCC6, YBX1, YEATS4, YY1, ZBTB14, ZBTB16, ZBTB17, ZBTB2, ZBTB5, ZBTB7A, ZEB1, ZEB2, ZFHX3, ZFP36, ZFP36L1, ZHX2, ZIC1, ZIC2, ZIC3, ZMYND11, ZNF143, ZNF148, ZNF160, ZNF175, ZNF202, ZNF217, ZNF224, ZNF239, ZNF24, ZNF267, ZNF300, ZNF335, ZNF350, ZNF382, ZNF383, ZNF410, ZNF423, ZNF444, ZNF76

Column: 12920_2021_1036_MOESM8_ESM.xlsx-TF-mRNA_pairs-BAX
Genes (2475): A2M, ABCA1, ABCA3, ABCB1, ABCB11, ABCB4, ABCB8, ABCC1, ABCC2, ABCC3, ABCC4, ABCC6, ABCG1, ABCG2, ABCG4, ABCG5, ABCG8, ABL2, ACACA, ACACB, ACADL, ACAN, ACAT1, ACAT2, ACBD3, ACE, ACE2, ACHE, ACKR1, ACKR3, ACLY, ACO1, ACOT7, ACOX1, ACP5, ACR, ACRV1, ACSL1, ACTA1, ACTA2, ACTC1, ACTG2, ACTN4, ACVRL1, ADA, ADAM10, ADAM12, ADAM17, ADAM23, ADAMTS1, ADAMTS5, ADARB2, ADGRB1, ADGRE5, ADH1A, ADH5, ADH6, ADIPOQ, ADIPOR1, ADIPOR2, ADM, ADORA1, ADORA2A, ADORA3, ADRA1A, ADRA2B, ADRB2, ADRB3, AFP, AGER, AGGF1, AGO1, AGR2, AGT, AGTR1, AHR, AHRR, AICDA, AIRE, AK4, AKAP12, AKR1B1, AKR1C2, AKR1C3, AKR1C4, AKT1, AKT2, ALAS1, ALAS2, ALB, ALDH1A1, ALDH1A2, ALDH1A3, ALDOA, ALDOB, ALK, ALKBH2, ALOX12, ALOX15, ALOX15B, ALOX5, ALOX5AP, ALPI, ALPL, AMACR, AMH, AMHR2, ANAPC4, ANG, ANGPT1, ANGPT2, ANGPTL4, ANKRD1, ANPEP, ANTXR1, ANXA8, APAF1, APC, APCS, APEX1, APH1A, APLF, APLNR, APOA1, APOA2, APOA4, APOA5, APOB, APOBR, APOC3, APOD, APOE, APOM, APP, AQP3, AR, AREG, ARF1, ARF6, ARG1, ARG2, ARHGEF1, ARL6IP5, ARNT, ARNT2, ASAH1, ASAP2, ASCL1, ASCL2, ASF1B, ASNS, ASPH, ASPM, ASPN, ASS1, ASXL1, ATAD2, ATF1, ATF2, ATF3, ATF4, ATF5, ATF7, ATG5, ATG7, ATM, ATP1B1, ATP2A2, ATP2A3, ATP2C1, ATP5F1A, ATP6V0A2, ATP6V0E1, ATXN2, ATXN7, AURKA, AURKB, AVP, AXIN2, AXL, B2M, B4GALT1, B4GALT5, BAALC, BABAM2, BACE1, BACE2, BACH1, BAD, BAG1, BAG2, BAG3, BAK1, BAMBI, BARD1, BATF3, BAX, BBC3, BCAR1, BCAS2, BCAS3, BCL11A, BCL2, BCL2A1, BCL2L1, BCL2L11, BCL2L13, BCL3, BCL6, BDKRB1, BDKRB2, BDNF, BECN1, BEST1, BEX2, BGLAP, BGN, BHLHE22, BHLHE40, BHLHE41, BHMT, BID, BIRC2, BIRC3, BIRC5, BIRC7, BLK, BLM, BLMH, BLTP3A, BMAL1, BMI1, BMP2, BMP4, BMP7, BNIP3, BPI, BRCA1, BRCA2, BRD2, BRD3, BRD4, BRD7, BRIP1, BRS3, BSG, BST1, BST2, BTG1, BTG2, BTG3, BTK, BTRC, BUB1B, C1QBP, C1QTNF5, C3, C4A, C4B, C4BPB, CA12, CA2, CA9, CABIN1, CABLES1, CACNA1H, CAD, CALB1, CALD1, CAMP, CAPN10, CAPN6, CAPNS1, CARD8, CARM1, CARTPT, CASP1, CASP2, CASP3, CASP7, CASP8, CASP9, CASR, CAT, CAV1, CBFB, CBS, CBX5, CCAR2, CCK, CCL11, CCL13, CCL17, CCL19, CCL2, CCL20, CCL21, CCL22, CCL26, CCL3, CCL4, CCL5, CCL7, CCN1, CCN2, CCN5, CCNA1, CCNA2, CCNB1, CCNB2, CCNC, CCND1, CCND2, CCND3, CCNE1, CCNE2, CCNG2, CCNT1, CCR1, CCR2, CCR3, CCR4, CCR5, CCR6, CCR7, CD14, CD151, CD163, CD19, CD1D, CD2, CD22, CD24, CD247, CD28, CD2AP, CD33, CD34, CD36, CD38, CD3G, CD4, CD40, CD40LG, CD44, CD46, CD58, CD59, CD6, CD68, CD69, CD70, CD74, CD79A, CD80, CD82, CD83, CD86, CD8A, CD8B, CD99, CDA, CDAN1, CDC20, CDC25A, CDC25B, CDC25C, CDC34, CDC42, CDC42BPG, CDC6, CDC73, CDCA7, CDH1, CDH11, CDH13, CDH17, CDH2, CDH3, CDH5, CDH6, CDK1, CDK11B, CDK2, CDK20, CDK4, CDK5R1, CDK6, CDKL5, CDKN1A, CDKN1B, CDKN1C, CDKN2A, CDKN2B, CDKN2C, CDKN3, CDO1, CDX2, CEACAM1, CEACAM5, CEBPA, CEBPB, CEBPE, CEL, CELSR3, CENPH, CENPW, CEP55, CERS2, CES1, CETP, CFB, CFH, CFI, CFLAR, CFTR, CGA, CGB3, CGB5, CHAC1, CHAT, CHD4, CHEK1, CHEK2, CHGA, CHGB, CHI3L1, CHRNA1, CHRNA3, CHRNA5, CHRNB4, CHRNE, CHST4, CHUK, CIAO1, CIC, CIITA, CIP2A, CISH, CITED2, CKM, CKS2, CLCN5, CLCNKA, CLDN2, CLDN3, CLDN7, CLEC4C, CLEC4G, CLK3, CLOCK, CLU, CNMD, CNP, CNR1, CNTNAP2, COL10A1, COL11A1, COL11A2, COL18A1, COL1A1, COL1A2, COL2A1, COL4A1, COL4A2, COL4A3, COL4A4, COL7A1, COMP, COP1, COPS5, CORO1C, COX6A1, COX7C, CPD, CPEB1, CPT1A, CPT1B, CR1, CR2, CRABP1, CRABP2, CREB1, CREB3, CREBBP, CREM, CRH, CRHBP, CRHR1, CRIPTO, CRISP1, CRISP3, CRLF1, CRMP1, CRP, CRTC1, CRX, CRY1, CRY2, CRYAB, CRYGA, CRYGB, CRYGC, CSF1, CSF1R, CSF2, CSF2RA, CSF3R, CSH1, CSH2, CSN2, CSNK1A1, CSNK2A1, CSNK2B, CSRP1, CST5, CSTA, CTBP2, CTCF, CTLA4, CTNNB1, CTNNBIP1, CTPS1, CTSB, CTSD, CTSG, CTSK, CTSL, CTSS, CTSV, CUX1, CX3CL1, CXADR, CXCL1, CXCL10, CXCL12, CXCL14, CXCL2, CXCL5, CXCL8, CXCR1, CXCR2, CXCR3, CXCR4, CXCR5, CXXC5, CYBB, CYC1, CYFIP2, CYLD, CYP11A1, CYP11B1, CYP11B2, CYP17A1, CYP19A1, CYP1A1, CYP1A2, CYP1B1, CYP24A1, CYP27A1, CYP27B1, CYP2A6, CYP2B6, CYP2C19, CYP2C8, CYP2C9, CYP2D6, CYP2E1, CYP2F1, CYP2J2, CYP3A4, CYP3A5, CYP3A7, CYP46A1, CYP4F12, CYP7A1, CYP7B1, CYP8B1, CYSLTR1, DAB2, DACH1, DACT1, DACT2, DACT3, DAP3, DAPK1, DAPK2, DBF4, DBH, DBI, DBP, DCBLD2, DCC, DCDC2, DCK, DCN, DCT, DDB1, DDB2, DDC, DDIT3, DDIT4, DDR2, DDX18, DDX21, DEFA1, DEFA3, DEFA5, DEFA6, DEFB1, DEFB103A, DEFB4A, DEK, DES, DGKG, DHCR24, DHFR, DHRS2, DHX9, DICER1, DIRAS3, DISC1, DKK1, DKK3, DKK4, DLG1, DLG4, DLK1, DLL4, DLX5, DMC1, DMD, DMPK, DMRT1, DNAAF4, DNAJB4, DNAJC12, DNAJC3, DNASE1, DNASE2, DNASE2B, DNM3, DNMT1, DNMT3A, DNMT3B, DOCK1, DOK1, DPYSL2, DR1, DRAM1, DRD1, DRD2, DRG2, DROSHA, DSC2, DSG4, DST, DUSP1, DUSP10, DUSP4, DUSP6, DUX4, DYRK1A, E2F1, E2F2, E2F3, E2F4, E2F6, E2F7, EAF1, EAF2, EAPP, EBI3, EBNA1BP2, ECE1, ECM1, ECT2, EDA, EDEM2, EDN1, EDNRB, EFNB3, EGF, EGFR, EGLN1, EGLN2, EGLN3, EGR1, EGR2, EGR3, EIF2AK1, EIF2AK2, EIF3M, ELANE, ELAVL1, ELF1, ELF3, ELF4, ELK1, ELK4, ELL, ELMO3, ELN, EMSY, EMX2, ENG, ENO1, ENPP2, EOMES, EP300, EPAS1, EPB41L3, EPB41L4B, EPCAM, EPHA2, EPHA3, EPHB2, EPO, EPOR, EPSTI1, ERAP1, ERAP2, ERBB2, ERBB3, ERBB4, ERCC1, ERCC2, ERCC4, ERCC5, EREG, ERG, ERN1, ERO1A, ERP29, ERP44, ERVFRD-1, ERVW-1, ESCO2, ESR1, ESR2, ESRRA, ESRRG, ETF1, ETNK2, ETS1, ETS2, ETV1, ETV2, ETV3, ETV4, ETV6, EVPL, EXO1, EXT1, EYA3, EZH2, EZR, F10, F12, F13A1, F2R, F3, F7, F8, F9, FAAH, FABP1, FABP2, FABP4, FABP5, FABP6, FABP7, FADD, FAF1, FAM162A, FANCA, FAP, FAS, FASLG, FASN, FAT1, FBLN1, FBN1, FBP1, FBXO32, FCER1A, FCER2, FCGR1A, FCGR2B, FCGR3B, FCGRT, FDFT1, FDPS, FDXR, FES, FGA, FGB, FGF1, FGF10, FGF16, FGF19, FGF2, FGF21, FGF4, FGF7, FGF8, FGF9, FGFBP1, FGFR1, FGFR3, FGFR4, FGG, FGL1, FGL2, FHIT, FHL1, FHL2, FHL5, FKBP4, FLG, FLI1, FLT1, FLT3, FLT4, FMN2, FMO3, FMO4, FMR1, FN1, FOLH1, FOLR1, FOS, FOSB, FOSL1, FOXA1, FOXA2, FOXC1, FOXC2, FOXD1, FOXE1, FOXF1, FOXL1, FOXM1, FOXO1, FOXO3, FOXO4, FOXP1, FOXP2, FOXP3, FPGS, FRMD5, FSHB, FSHR, FST, FSTL3, FTH1, FTO, FURIN, FUS, FUT2, FUT3, FUT4, FUT7, FXN, FXR2, FXYD2, FZD1, G0S2, G6PC1, G6PD, GABPA, GABRB3, GAD1, GADD45A, GADD45G, GALNT3, GALT, GAPDH, GAS2, GAST, GATA1, GATA2, GATA3, GATA4, GATA5, GATA6, GBA1, GBP1, GC, GCG, GCGR, GCK, GCLC, GCM1, GCSAM, GDA, GDAP1, GDF15, GDF3, GDF5, GDNF, GFAP, GFER, GFI1, GFI1B, GGPS1, GH1, GH2, GHR, GINS3, GIPR, GJA1, GJA5, GJB1, GJC2, GJD2, GK, GKN2, GLCE, GLI1, GLI2, GLRA1, GLS, GM2A, GML, GMPS, GNAS, GNLY, GNMT, GNRH1, GNRH2, GP1BA, GP1BB, GP6, GP9, GPA33, GPNMB, GPR39, GPX1, GPX4, GREB1, GRHL1, GRHL2, GRIN1, GRIN2B, GRIP1, GRK2, GRM2, GRPR, GSC, GSC2, GSK3A, GSK3B, GSPT1, GSS, GSTA1, GSTM1, GSTP1, GTF2B, GTF2F1, GTF2I, GTF3C1, GTF3C2, GUCA2B, GUCY1B1, GUCY2C, GUSB, GYPA, GYPB, GZMB, H2AC8, H2AX, H2BC21, H4C13, H4C14, HAMP, HAP1, HAS2, HAX1, HBA1, HBA2, HBB, HBD, HBE1, HBEGF, HBG1, HBP1, HBZ, HCFC1, HCK, HCN2, HCN4, HDAC1, HDAC2, HDAC3, HDAC4, HDAC7, HDAC8, HDAC9, HDC, HECA, HEMGN, HEPH, HERC2, HES1, HES6, HESX1, HEY1, HEY2, HFE, HGF, HIC1, HIF1A, HINFP, HIP1, HIP1R, HIPK2, HK2, HK3, HLA-A, HLA-B, HLA-C, HLA-DMA, HLA-DMB, HLA-DOA, HLA-DOB, HLA-DPA1, HLA-DPB1, HLA-DQA1, HLA-DQA2, HLA-DQB1, HLA-DQB2, HLA-DRA, HLA-DRB1, HLA-DRB3, HLA-DRB4, HLA-DRB5, HLA-E, HLA-F, HLA-G, HLTF, HLX, HMGA1, HMGA2, HMGB1, HMGCR, HMGCS1, HMGXB4, HMMR, HMOX1, HNF1A, HNF4A, HNRNPA1, HNRNPA2B1, HOMER3, HOPX, HOXA10, HOXA2, HOXA4, HOXA7, HOXA9, HOXB1, HOXB13, HOXB4, HOXB7, HOXB8, HOXC6, HOXC8, HOXD9, HP, HPGD, HPGDS, HPR, HPSE, HPSE2, HRAS, HRH1, HRK, HSD11B2, HSD17B1, HSD17B11, HSD17B2, HSD17B6, HSD3B1, HSD3B2, HSF1, HSP90AA1, HSP90AB1, HSPA1A, HSPA1B, HSPA4, HSPA5, HSPA8, HSPB1, HSPD1, HSPH1, HTR1A, HTRA2, HTT, HYAL1, HYOU1, IAPP, IBSP, ICAM1, ICAM2, ICAM3, ID1, ID2, ID3, ID4, IDE, IDO1, IDO2, IER3, IFI16, IFIT3, IFITM3, IFITM5, IFNA1, IFNA13, IFNA2, IFNAR1, IFNB1, IFNG, IFNGR1, IFNL1, IFNL2, IFNL3, IFNLR1, IGF1, IGF1R, IGF2, IGF2BP1, IGF2BP2, IGF2R, IGFBP1, IGFBP3, IGFBP4, IGFBP5, IGH, IGK, IHH, IKBKE, IL10, IL11, IL12A, IL12B, IL12RB2, IL13, IL15, IL17A, IL17C, IL17RB, IL18, IL1A, IL1B, IL1R1, IL1R2, IL1RN, IL2, IL21, IL22, IL23A, IL24, IL27, IL2RA, IL2RB, IL2RG, IL3, IL32, IL33R, IL4, IL5, IL5RA, IL6, IL6R, IL7, ILF3, ILK, IMPDH2, ING1, ING4, ING5, INO80, INPP5J, INS, INSL3, INSM1, INSR, IPO13, IPO7, IRAG1, IRAK2, IRF1, IRF2, IRF2BP2, IRF3, IRF4, IRF5, IRF7, IRF8, IRF9, IRS2, ISG20, ISL1, ISYNA1, ITGA2, ITGA2B, ITGA5, ITGA6, ITGA9, ITGAD, ITGAL, ITGAM, ITGAV, ITGAX, ITGB1, ITGB2, ITGB3, ITGB3BP, ITGB4, ITGB7, ITGB8, IVL, JAG1, JAK1, JAK2, JCHAIN, JUN, JUNB, JUND, JUP, KAT5, KCNH2, KCNJ11, KCNMA1, KCNN2, KCNN4, KCNQ2, KCNQ3, KCTD11, KDM2A, KDM5C, KDR, KHSRP, KIF2C, KIN, KIR2DL3, KIR3DL1, KISS1, KISS1R, KIT, KL, KLF1, KLF10, KLF11, KLF12, KLF17, KLF2, KLF4, KLF5, KLF6, KLF8, KLF9, KLK1, KLK10, KLK2, KLK3, KLK4, KLRK1, KMT2A, KMT5A, KPNA1, KPNA2, KPNB1, KRAS, KRT10, KRT12, KRT13, KRT14, KRT15, KRT16, KRT17, KRT18, KRT19, KRT20, KRT4, KRT5, KRT7, L1CAM, L1TD1, LAMA1, LAMA3, LAMB1, LAMC2, LAMTOR5, LAPTM4B, LATS2, LBP, LCAT, LCK, LCN2, LCT, LDHA, LDHC, LDLR, LEF1, LEFTY1, LEP, LGALS1, LGALS3, LGALS3BP, LGALS4, LGALS9, LGR5, LHB, LHCGR, LHX3, LHX6, LIF, LILRB1, LILRB2, LILRB4, LIN28A, LIN28B, LIN54, LIPC, LIPE, LITAF, LMO1, LMO2, LMO3, LMO4, LMO7, LMTK2, LNPEP, LOX, LOXL2, LOXL4, LPAR2, LPIN1, LPL, LRBA, LRIG2, LRP1, LRP5, LRP8, LRRN3, LSP1, LSS, LTA, LTB, LTBP1, LTBP4, LTBR, LTC4S, LTF, LXN, LY96, LYL1, LYZ, MACC1, MACROD1, MAD1L1, MAD2L1, MADCAM1, MAFA, MAML1, MAOA, MAOB, MAP1A, MAP1LC3A, MAP1LC3B, MAP2, MAP2K4, MAP3K1, MAP3K14, MAP3K5, MAP4, MAPK1, MAPK14, MAPK3, MAPK7, MAPK8, MAPKAPK3, MAT2A, MAT2B, MATN1, MAVS, MBD1, MBD2, MBP, MC1R, MC2R, MCAM, MCAT, MCL1, MCM10, MCM2, MCM3, MCM4, MCM5, MCM6, MCM7, MCM8, MCPH1, MCTS1, MDC1, MDM2, MDM4, ME1, MEAF6, MECOM, MECP2, MED1, MEF2A, MEF2C, MEF2D, MEFV, MEIS1, MELTF, MEOX2, MEP1A, MET, METAP2, MFN2, MFSD2A, MGAT5, MGMT, MGP, MIA, MICA, MICB, MID1, MIF, MIP, MITF, MKI67, MKNK2, MLANA, MLH1, MLYCD, MMACHC, MME, MMP1, MMP10, MMP11, MMP12, MMP13, MMP14, MMP17, MMP2, MMP20, MMP28, MMP3, MMP7, MMP9, MMRN1, MNAT1, MNDA, MPG, MPL, MPO, MPZ, MS4A1, MS4A2, MSC, MSH2, MSH6, MSL1, MSLN, MSMB, MSR1, MST1, MSX1, MT-CO1, MT1E, MT1F, MT1G, MT2A, MTA1, MTA3, MTDH, MTF1, MTF2, MTHFR, MTTP, MUC1, MUC17, MUC2, MUC3A, MUC4, MUC5AC, MUC5B, MUC6, MVP, MX1, MXD1, MXI1, MYB, MYBL1, MYBL2, MYC, MYCBP, MYCN, MYD88, MYEF2, MYH10, MYH11, MYH6, MYH9, MYL7, MYL9, MYOCD, MYOG, MZF1, NAB2, NAIP, NAMPT, NANOG, NAT1, NBN, NCAM1, NCBP1, NCF1, NCF2, NCOA2, NCOR1, NCOR2, NDC80, NDRG1, NDRG2, NDUFV1, NDUFV2, NEDD4, NEDD4L, NEFL, NEIL1, NELFCD, NELL2, NES, NEUROD1, NEUROG3, NF1, NFAT5, NFATC1, NFE2, NFKB1, NFKB2, NFKBIA, NFKBIB, NFKBIZ, NGF, NGFR, NKX2-1, NKX3-1, NKX6-1, NLK, NLRC4, NLRP2, NME1, NME3, NMNAT2, NMU, NOD1, NOD2, NODAL, NOL7, NOLC1, NOS1, NOS2, NOS3, NOTCH1, NOTCH3, NOTCH4, NOTUM, NOX1, NOX4, NOX5, NPAS2, NPAT, NPC1L1, NPHS1, NPHS2, NPPA, NPPB, NPSR1, NPY, NQO1, NQO2, NR0B1, NR0B2, NR1D1, NR1H3, NR1H4, NR1I2, NR1I3, NR2C2, NR2E3, NR2F1, NR2F6, NR3C1, NR4A1, NR4A3, NR5A1, NR5A2, NRAS, NRCAM, NRF1, NRIP1, NRP1, NRXN1, NSFL1C, NT5E, NTF3, NTRK1, NTRK3, NTS, NUCB1, NUCLEOLIN, NUPR1, OAS1, OAT, OCA2, OCLN, ODC1, OGG1, OGN, OLFM4, OLR1, OPRM1, OPTN, ORMDL3, OSM, OTC, OXT, OXTR, P2RX4, P2RY10, P4HA1, PADI1, PADI3, PAEP, PAK1, PANK2, PAPSS2, PARG, PARP1, PAX2, PAX3, PAX4, PAX5, PAX6, PAX8, PBK, PBX1, PBXIP1, PC, PCK1, PCK2, PCLAF, PCNA, PCSK1, PCSK2, PCSK6, PCSK9, PCYT1A, PCYT2, PDCD2, PDCD4, PDCD5, PDE5A, PDE6A, PDE6B, PDE7A, PDGFA, PDGFB, PDGFC, PDGFRA, PDGFRB, PDHA1, PDHX, PDIA2, PDIA6, PDK1, PDK2, PDK4, PDLIM7, PDX1, PEA15, PEBP1, PECAM1, PEG10, PEG3, PELO, PELP1, PENK, PER1, PER2, PER3, PERP, PF4, PFDN4, PFKFB3, PFKFB4, PFKP, PGA5, PGF, PGK1, PGLYRP2, PGR, PHB1, PHGDH, PHLDA1, PHOX2A, PIAS3, PIGR, PIK3CA, PIK3CD, PIK3R3, PIM1, PIN1, PIP, PIP5K1C, PKLR, PKM, PKP3, PLA2G2A, PLAA, PLAC1, PLAGL1, PLAT, PLAU, PLAUR, PLB1, PLD1, PLG, PLIN1, PLIN2, PLK1, PLK3, PLK4, PLOD1, PLRG1, PLSCR1, PLTP, PLXNA1, PMAIP1, PMEL, PMEPA1, PML, PMP22, PNOC, PNRC1, PNRC2, PODXL, POLB, POLD1, POLD2, POLE2, POLH, POLK, POLR3D, POMGNT1, PON1, PON2, POR, POSTN, POU1F1, POU2AF1, POU2F1, POU2F2, POU3F2, POU4F1, POU4F2, POU5F1, PPARA, PPARD, PPARG, PPARGC1A, PPBP, PPIG, PPL, PPM1D, PPOX, PPP1R13B, PPP1R3C, PPP2CA, PPP2R2B, PPP2R2D, PRAM1, PRAME, PRC1, PRDM1, PRDM2, PRDX3, PRDX5, PRF1, PRG2, PRG3, PRKAB1, PRKCA, PRKCB, PRKCE, PRKCQ, PRKN, PRL, PRM1, PRMT1, PRNP, PROC, PRODH, PROM1, PROS1, PROX1, PRRX1, PRSS50, PRSS8, PRTN3, PSCA, PSEN1, PSEN2, PSG1, PSG3, PSG5, PSG7, PSIP1, PSMB10, PSMB5, PSMB9, PSMC5, PSMD11, PSMD3, PSMD6, PTAFR, PTBP1, PTEN, PTGDR2, PTGDS, PTGER2, PTGER4, PTGES, PTGFR, PTGIR, PTGS1, PTGS2, PTH, PTHLH, PTK6, PTMA, PTN, PTP4A1, PTPA, PTPN1, PTPN13, PTPN6, PTPRC, PTPRG, PTPRO, PTPRZ1, PTTG1, PTTG1IP, PURA, PVR, RAB3A, RAB4B, RAC1, RACGAP1, RAD21, RAD51, RAD51AP1, RAD51B, RAD9A, RAG1, RAG2, RAP1A, RARA, RARB, RARG, RARRES1, RASGEF1B, RASGRP1, RASGRP3, RASSF1, RB1, RBBP8, RBL1, RBL2, RBM38, RBP3, RCAN1, RCC1, RDX, RECK, RECQL4, REEP5, REG4, RELA, RELB, RELN, REN, REPS2, REST, RET, RETN, RETNLB, RFC3, RGN, RGS10, RGS4, RHO, RHOA, RHOB, RHOC, RIGI, RIPK2, RLN1, RLN2, RNASE2, RNASEL, RND3, RNF111, RNF144A, RNF2, RNF7, RNF8, ROR1, RORA, ROS1, RP1, RPA2, RPL3, RPLP0, RPRM, RPS3A, RPS6KA3, RPTOR, RRAS2, RRM1, RRM2, RRM2B, RRP1B, RS1, RSF1, RSPO2, RTN3, RUNX1, RUNX1T1, RUNX2, RUNX3, RXFP2, RXRA, S100A10, S100A11, S100A2, S100A4, S100A6, S100A7, S100A9, S100B, S100P, S1PR1, SAA1, SAA2, SALL2, SALL4, SAMD4A, SAP30, SART3, SAT1, SATB1, SCAI, SCARB1, SCARB2, SCARF1, SCD, SCD5, SCG3, SCN9A, SCNN1A, SCNN1B, SCT, SCTR, SDC1, SDC4, SDHB, SELE, SELL, SELP, SEMA6A, SEMG1, SERBP1, SERPINA3, SERPINB1, SERPINB2, SERPINB5, SERPINB9, SERPINC1, SERPINE1, SERPINF1, SESN1, SESN3, SET, SETD2, SETDB1, SF1, SF3B1, SFN, SFRP1, SFRP5, SFTPA1, SFTPB, SFTPC, SFTPD, SGK1, SGPL1, SH2D1A, SH3BP2, SHBG, SHC1, SHH, SHMT1, SHOX, SHOX2, SI, SIAH1, SIDT1, SIGIRR, SIGMAR1, SIM2, SIN3A, SIRT1, SIRT2, SIRT6, SIVA1, SIX3, SIX5, SIX6, SKIL, SKP2, SLBP, SLC10A1, SLC10A2, SLC13A3, SLC13A4, SLC15A1, SLC16A1, SLC19A1, SLC19A2, SLC19A3, SLC1A3, SLC1A4, SLC20A1, SLC22A10, SLC22A2, SLC22A3, SLC22A4, SLC22A6, SLC22A8, SLC22A9, SLC25A20, SLC25A27, SLC26A3, SLC26A4, SLC29A1, SLC2A1, SLC2A3, SLC2A4, SLC31A1, SLC34A2, SLC39A1, SLC39A3, SLC39A8, SLC3A1, SLC3A2, SLC46A1, SLC4A2, SLC5A1, SLC5A5, SLC5A8, SLC6A3, SLC6A4, SLC6A6, SLC7A1, SLC7A5, SLC8A3, SLC9A1, SLC9A2, SLC9A3, SLCO1B3, SLCO4C1, SLIT2, SLPI, SMAD1, SMAD3, SMAD4, SMAD6, SMAD7, SMARCA1, SMARCA4, SMARCB1, SMARCD3, SMN1, SMO, SMPD1, SMUG1, SMYD1, SNAI1, SNAI2, SNAI3, SNAP25, SNAP91, SNAPC1, SNCB, SND1, SNF8, SNRPN, SOCS1, SOCS2, SOCS3, SOCS7, SOD1, SOD2, SOST, SOX1, SOX10, SOX14, SOX18, SOX2, SOX3, SOX4, SOX7, SOX9, SP1, SP100, SP3, SP7, SPAG6, SPARC, SPART, SPAST, SPHK1, SPI1, SPIB, SPINK4, SPN, SPP1, SPRR1A, SPRR1B, SPRR2A, SPRR3, SPRY1, SPRY2, SQSTM1, SRC, SRD5A3, SREBF1, SREBF2, SRF, SRPX, SRPX2, SRR, SRSF1, SRY, SSPN, SSTR1, SSTR2, ST3GAL1, ST3GAL3, ST3GAL4, ST3GAL5, ST6GAL1, STAR, STARD3, STARD4, STARD7, STAT1, STAT2, STAT3, STAT4, STAT5A, STAT5B, STAT6, STIM1, STIP1, STK11, STK39, STMN1, STMN2, STS, SULT1E1, SULT2A1, SUMO1, SUMO2, SURF1, SURF2, SYK, SYMPK, SYN1, SYN2, SYP, SYTL4, TAC1, TAC3, TAF12, TAF1A, TAF1B, TAF4, TAF7, TAGLN, TAL1, TALDO1, TAP1, TAP2, TAPBP, TAT, TBP, TBX18, TBX21, TBX3, TBX4, TBX5, TBXA2R, TBXAS1, TBXT, TCEAL1, TCERG1, TCF12, TCF3, TCF4, TCF7, TCF7L2, TCN2, TDG, TDO2, TDRD1, TEK, TERF1, TERF2, TERT, TF, TFAM, TFAP2A, TFAP4, TFDP1, TFE3, TFF1, TFF2, TFF3, TFPI2, TFRC, TG, TGFA, TGFB1, TGFB2, TGFB3, TGFBI, TGFBR1, TGFBR2, TGFBR3, TGIF1, TGIF2, TGM4, TH, THBD, THBS1, THBS2, THRSP, THY1, TIAL1, TICAM1, TIMP1, TIMP2, TIMP3, TINF2, TJP1, TK1, TLCD3A, TLE1, TLR10, TLR2, TLR3, TLR4, TLR6, TLR7, TLR9, TLX1, TLX2, TM4SF1, TMEM158, TMEM71, TMPO, TMPRSS2, TNC, TNF, TNFAIP3, TNFAIP6, TNFRSF10A, TNFRSF10B, TNFRSF11A, TNFRSF11B, TNFRSF12A, TNFRSF13C, TNFRSF17, TNFRSF1B, TNFRSF21, TNFRSF9, TNFSF10, TNFSF11, TNFSF13B, TNFSF14, TNFSF4, TNIP3, TNNI3, TNPO1, TOE1, TOMM34, TOMM70, TOP1, TOP1MT, TOP2A, TOP3A, TOPBP1, TP53, TP53BP2, TP53I3, TP53INP1, TP63, TP73, TPH1, TPH2, TPMT, TPO, TPT1, TRA, TRAF1, TRAF2, TRAF6, TRAP, TRB, TRH, TRIB2, TRIB3, TRIM21, TRIM22, TRIM28, TRPC1, TRPM1, TRPS1, TRPV6, TSC1, TSC2, TSG101, TSHB, TSHR, TSLP, TTK, TUBA1B, TUBB3, TWIST1, TWIST2, TXN, TXN2, TXNIP, TXNRD1, TYK2, TYMP, TYMS, TYR, TYRP1, U2AF2, UBA7, UBB, UBC, UBE2C, UBE2D3, UBE2I, UBE2S, UCN, UCP1, UCP2, UGCG, UGDH, UGT1A1, UGT1A10, UGT1A4, UGT1A6, UGT1A7, UGT1A8, UGT1A9, UGT2B15, UGT2B17, UGT2B4, UGT2B7, UHRF1, ULBP1, ULK1, UMOD, UPF1, UPF3B, UPP1, USF2, USP21, USP26, USP7, UTRN, UXT, VAMP2, VCAM1, VCAN, VCP, VDR, VEGFA, VEGFB, VEGFC, VEGFD, VGF, VHL, VIM, VIP, VLDLR, VMP1, VSX2, VWF, WAS, WASF2, WASF3, WBP1, WDFY4, WDR5, WEE1, WFDC2, WFS1, WIF1, WNT11, WNT2, WNT2B, WNT3A, WNT4, WNT5A, WNT7B, WRN, WT1, WTAP, WWC1, WWOX, XAF1, XBP1, XIAP, XPA, XPC, XPO1, XRCC1, YBX1, YES1, YWHAQ, YY1, ZAP70, ZEB1, ZEB2, ZFHX3, ZFP36, ZFP42, ZHX2, ZNF148, ZNF175, ZNF202, ZNF205, ZNF217, ZNF268, ZNF274, ZNF300, ZNF350, ZNF652, ZNF750
